Source: Rummagene, which extracts columns of genes from supplementary tables. Genes are given as human symbols even where the study used another organism, and not in the table's order.

Genes (7): A1BG, FGB, L1CAM, MMP9, PARK7, S100A8, S100A9
Column: 10565_2019_Article_9465.nxml--Biomarker
Caption: biomarkers. Such proteins can hopefully be applied for improving clinical management (Tables 1, 2, **3**)  Selected proteomic biomarkers in pancreatic juiceA1BGCaldecrinDJ-1FGBLithostathine I αMMP-9L1CAMPlasminogenS100A8S100A9

Paper: PMC6757097
